Paper: PMC3140954
Source: Rummagene, which extracts columns of genes from supplementary tables. Genes are given as human symbols even where the study used another organism, and not in the table's order.

Column: v1.xml-Table_1-Gene_name
Genes (12): HESX1, LHX3, LHX4, NR5A1, OTX1, OTX2, PITX2, POU1F1, PROP1, SOX2, SOX3, TBX19
